Paper: PMC11908284
Source: Rummagene, which extracts columns of genes from supplementary tables. Genes are given as human symbols even where the study used another organism, and not in the table's order.

Column: media-1.xlsx-Sup_Table2-Supplementary_Table_2_Co-occurrence_of_CHIP_genes_and_mCA_types
Genes (8): CBL, CREBBP, DNMT3A, JAK2, KRAS, MPL, TET2, TP53

Column: media-1.xlsx-Sup_Table4-Unnamed_1
Genes (10): BCR, CHEK2, DLK1, JAK2, KRAS, NOTCH1, TCL1A, TET2, TP53, XPO1

Column: media-1.xlsx-Sup_Table5-Unnamed_4
Genes (28): ADRA2A, AGBL4, AP3M2, ARTN, ATM, C11orf87, CC2D1B, COL15A1, DLK1, DRC8, EDN2, IFT25, JAK2, LRPAP1, LYPD1, MPL, PIK3C3, RNF220, SHOC2, SLC2A1, SORCS1, STIL, TARS3, TECTB, TMEM59, XPNPEP1, ZC3H12C, ZSWIM5

Column: media-1.xlsx-Sup_Table17-Unnamed_5
Genes (34): ACOXL, ACTRT3, BAK1, BANK1, BCL2, BCL2L11, BMF, C11orf21, CFAP53, CFLAR, DMRTA1, EOMES, FAS, GPR37, GRAMD1B, ILRUN, IRF4, IRF8, LEF1, MAP2K2, MYC, OAS1, PMAIP1, PRKD2, PRKD3, RHOU, SEPTIN2, SP140, TERT, TEX9, TLE3, TYMP, UBR5, USP28
